Paper: PMC8009672
Source: Rummagene, which extracts columns of genes from supplementary tables. Genes are given as human symbols even where the study used another organism, and not in the table's order.

Column: elife-58430-supp1.xlsx-Supplementary_Table_3-Unnamed_3; elife-58430-supp1.xlsx-Supplementary_Table_14-Unnamed_3
Caption: model but did reduce the magnitude of heterogeneity compared to including the FEP cases (**Supplementary file 1**)  Supplementary Tables 1-14
Genes (372): MICU3 RCAN3 HABP2 DAP TSPYL4 ABRACL SDK2 ADGRD1 CEMIP SERPINA6 PLXNC1 KLHL29 TRPM3 KIF26B NRBP1 TMEM114 DOT1L GRXCR1 TMCC2 MBD6 UNC5D ABCB10 CTDSP2 ZNF827 SCTR RIN1 RHO RIMBP2 ZNF423 FAM50B RORA KNDC1 SORCS2 KCNK18 OR6C4 COL5A1 SETD1B TNXB MEDAG CRACDL MYT1L TREML2 MEGF11 BICC1 IGFL3 PLOD3 FBN2 XKR6 ANK1 STAB2 UBE2U AKAP6 SDK1 C2orf66 RBM47 TMEM220 MDGA2 FAM124A USP7 PIGR SLC12A8 TIFAB OR10J1 MMP17 CNKSR3 ATP10A MS4A10 GLDN FCHSD2 CDH13 NELFCD CCM2L BCAM SND1 YWHAG CNNM4 LHFPL3 HUNK KRT71 GRB14 NEDD9 NKAIN3 SAC3D1 ASPRV1 PIP4K2A TEX36 TGM3 MORN3 BEAN1 EEF1A1 CLASP2 WWC2 CD1C MRPL23 TMEM242 TMEM273 TRIM26 DPP6 CAMSAP2 SCOC MCU CAMTA1 PPM1H CXCL2 CCNJL KIF21B SUGCT NFIX GPR26 ARHGEF10L ARHGEF12 SDC4 CCDC85C SAMD14 FSTL4 SLC29A3 KRT40 ENPP6 TEAD1 GPC6 VSTM4 EPHA2 FOXP1 RPS7 KANK4 CABCOCO1 ARVCF NUP210 PRSS23 SUSD6 PELI2 PTEN LAMP3 CNOT12 F2R UNC5C MAGI2 ZSCAN5B SRRM3 BMPER TRIM42 SLC2A1 DDAH1 IGSF21 HEG1 STK39 MYLK2 COL4A2 C11orf91 EPN3 FBRSL1 ABCC8 SLC6A12 UVRAG EPHB3 ARL2 FGD5 GABBR2 LAMC3 CDH4 EMP2 DUSP5 IGFN1 PHLPP1 CCNI2 CRIM1 NOTCH4 DAGLA RHOU MYO10 FBF1 DOCK1 ANO2 SLC6A1 WNT2B N4BP1 DLGAP2 CDH20 ZNF608 CLDN4 PACC1 FAM78B S100A6 RNASE13 GGT7 STX18 DRICH1 WNT7A SOST TP73 PPP2R2C PDGFRB ADORA2B SLC7A4 PLCH2 FRMD4A DENND2D ACADS ALDH1L1 BFSP2 CACHD1 ADCY3 THSD4 MECOM CALML3 NAV2 HSPG2 PEX14 FRYL CES3 ADGRB1 SCGB1D2 TENM2 SGMS1 CPA1 EMX1 LRP2 FOXK2 RAI1 NUAK1 MSANTD3 CACNG4 EPS8 CXXC5 CRTAC1 LRRN1 STK40 CRADD FLT1 LRP1 IER5 FAM193A PIK3R6 ARHGEF10 PAX5 CD302 KRTAP17-1 PGF PTK6 ECHDC3 RCAN2 BTBD17 RNF220 C14orf132 SHISA9 PSCA KDM6B TNFSF4 CYTH3 PMP22 IFFO2 KRT82 SHANK2 APBB1IP ARSI FAM110B CTTNBP2 SLC25A35 ADRA1B HOMER1 DAB2IP IWS1 CHSY1 KCTD2 SERGEF EBF3 RASA3 LMX1A DLC1 ADCY2 KRTAP5-9 CRISPLD2 CLDN16 GALNT18 GPR4 LARP1 HTR1E TERF2 DNAJB6 CSNK1A1L FLT3 LRRC4C KCTD5 COL4A1 DAB1 FBXL3 GRAMD2A GLIS1 BCL2L2 ARHGAP15 USP47 LZTS1 ADCY9 PRTN3 TNC PRSS36 ARHGEF16 DDX21 KIAA1217 LPCAT1 LPIN1 SOS2 LGI1 CLDN25 TAOK3 ERN1 CACNA2D4 GIGYF1 HEPHL1 COL27A1 SESN1 DCLK3 HEPACAM COL23A1 TRIM29 A2ML1 ADARB2 VSTM1 BIN2 APPL2 TMEM132E SPEG TNF ZNF124 RAB38 TRNP1 DCHS1 TENM4 LBP WDR20 GALNT2 PADI3 HAPLN4 ACTRT2 CAPN11 ARHGAP22 CP ESYT3 ZBED4 C1orf21 COL1A1 IQCK PXDN MMP28 RNASE10 EFCC1 PLA1A CGNL1 PDZRN3 SH2D1B MINDY4 AUNIP KIRREL1 CUEDC1 USP43 OSBPL6 WDR70 DST DIAPH3 MED20 CROCC TTBK1 CHD9 MEGF6 SUCNR1 NPSR1 SIPA1L2 KRT5 SPINT3 GRID1 RUVBL1 KLHL40

Column: elife-58430-supp1.xlsx-Supplementary_Table_7-Unnamed_4
Caption: model but did reduce the magnitude of heterogeneity compared to including the FEP cases (**Supplementary file 1**)  Supplementary Tables 1-14
Genes (145): RBM47 PIP4K2A SAMD12 GPC6 FLT3 SLC25A35 WWC2 FLT1 TRIM7 PTK6 MAGI2 DENND2D IQCK TERF2 FAM124B GLIS1 PARD3B NUP210 MOCS2 CDC7 SLAMF9 SPATS2L SETD1B DCHS1 SESN1 CAPN11 ADCY9 GPLD1 RTN3 TH TRIM69 ZBED4 SLC29A3 KDM6B ARHGAP15 NELFCD SYNPO ZSCAN5B GHRHR ZNF608 CACNA1C RCAN2 LTB BCL2L2 DCLK3 CROCC GAS7 AKAP6 CXCR5 RNASE1 LAMP3 CACNB4 CNNM4 RCAN3 DUSP5 STK40 ANTXR2 SREBF1 ABLIM1 WHRN SLC2A1 PRELP CDH20 RPS15A NOS3 MED20 HDAC11 IL18BP PHLPP1 COL1A1 EGFLAM ALDH3A1 WBP1L SRRM3 DAGLB EXOC1 CNOT12 ATP2B4 KIRREL1 MSI2 S100A6 PLCH2 PDE8A BTBD17 GALNT18 MS4A3 CTDSP2 LAMC3 PTPRF KCNQ1 ITGB2 SRGAP3 CASP6 DOK3 TRNP1 RPS6KA2 RUVBL1 PACS2 SND1 NSD1 VPS13D PTK7 RAI1 BCAR1 CAMSAP2 HOMER1 ZNF667 TNF MCU CYP19A1 LDB2 KLHL40 AGO2 FNDC3B SPEG NRP2 HEG1 TRIM26 KCTD2 AGAP3 DOCK1 TMEM242 DPP6 REPS1 PRDM16 CCNI2 ALDH1L1 ICA1 COL13A1 DPEP3 AUNIP FOXK2 MATCAP2 GRAMD2A AJUBA MBD6 DUSP6 ANTXR1 KALRN SUSD6 ZFHX3 TSPYL4 DENND1A LRP2 PACC1

Column: elife-58430-supp1.xlsx-Supplementary_Table_10-Unnamed_3
Caption: model but did reduce the magnitude of heterogeneity compared to including the FEP cases (**Supplementary file 1**)  Supplementary Tables 1-14
Genes (37): FLT1 DCHS1 CHIT1 OR6C4 CDH20 CAMSAP2 FLT3 S100A5 MINDY4 BCAM DUSP16 EMP2 NPSR1 LRRC4C SLC2A1 RPS7 SUSD6 ADGRB1 MSANTD3 SCOC ACTRT2 CRIM1 PSCA F2R LPCAT1 ANGPT1 GLIS1 WNT7A PLOD3 SMPD3 PIP4K2A OSBPL6 CYP2S1 MAGI2 MYLK2 DOCK1 KIAA1549L
